Gene lists read by software from the paper's tables and supplementary files (Rummagene). Names were converted to human gene symbols, whatever the organism studied; row order is not kept.

Genes (28): ASB13, CBLC, COP1, CUL3, CUL5, CUL7, FBXL14, FBXW4, FBXW8, HACE1, HECTD3, HECW1, HECW2, HERC1, ITCH, KBTBD8, KLHL20, NEDD4, NEDD4L, PI4KB, PJA2, PNPLA2, RNF121, SACM1L, SH3RF1, SMURF1, SMURF2, STUB1
Column: 41556_2024_1386_MOESM2_ESM.xlsx-Table_S1-Table_S1_SiRNA_sequences_used_in_this_study

Paper: PMC11021197
